Paper: PMC9428682
Source: Rummagene, which extracts columns of genes from supplementary tables. Genes are given as human symbols even where the study used another organism, and not in the table's order.

Column: JIR2022-7519838.nxml--Gene
Caption: 245 showed that HNRNPA2B1 and HNRNPC significantly correlated with patient prognosis (P < 0.05; **Table 3**)  Univariate Cox regression analysis of the TCGA training cohortsMETTL14WTAPMETTL3ALKBH5YTHDF2YTHDF1FMR1FTOYTHDC1YTHDF3RBM15BKIAA1429LRPPRCRBM15HNRNPA2B1HNRNPC
Genes (14): FMR1 HNRNPA2B1 HNRNPC LRPPRC METTL14 METTL3 RBM15 RBM15B VIRMA WTAP YTHDC1 YTHDF1 YTHDF2 YTHDF3

Column: JIR2022-7519838.nxml--ID
Genes (16): ALKBH5 FMR1 FTO HNRNPA2B1 HNRNPC LRPPRC METTL14 METTL3 RBM15 RBM15B VIRMA WTAP YTHDC1 YTHDF1 YTHDF2 YTHDF3
